Paper: PMC10788995
Gene lists read by software from the paper's tables and supplementary files (Rummagene). Names were converted to human gene symbols, whatever the organism studied; row order is not kept.

Column: 12876_2023_3118_MOESM1_ESM.pdf-2-Vascular_invasion
Genes (7): UBE3C, TRIM8, AMPD3, RPAP1, ZNF687, SERPINB6, CA2

Column: 12876_2023_3118_MOESM1_ESM.pdf-3-SERPINB6
Genes (7): RPAP1, SERPINB6, OGG1, CA2, UBE3C, ZNF687, AMPD3

Column: 12876_2023_3118_MOESM1_ESM.pdf-4-ZNF687
Genes (8): CSF3R, CA2, RPAP1, ZNF687, AMPD3, UBE3C, SERPINB6, TRIM8

Column: 12876_2023_3118_MOESM1_ESM.pdf-5-RPAP1
Genes (5): SERPINB6, AMPD3, ZNF687, UBE3C, RPAP1
